Paper: PMC10776601 (part 36 of 47)
Source: Rummagene, which extracts columns of genes from supplementary tables. Genes are given as human symbols even where the study used another organism, and not in the table's order.

Column: 41598_2024_51427_MOESM2_ESM.xlsx-16_shMfn1_TMZ_Jensen_Enrichr-Unnamed_36
Caption: DMSO and shMfn1 TMZ cells, respectively, detected in three replicates per condition (Supplementary Dataset **S1**)  Supplementary Dataset S1
Genes (147): ACO1, ACTN4, ALB, ALDOC, ANXA1, ANXA4, ANXA5, AP1B1, APLP2, ARCN1, ARL3, ARPC4, ATP6AP1, ATP6AP2, ATP6V0D1, ATP6V1A, ATP6V1H, BAX, BIN1, BMP1, CANX, CAPZA2, CD44, CDK2, COPA, COPB1, COPB2, COX6B1, CPE, CS, CTNNB1, CTTN, CYCS, DDX17, DDX6, DKK3, DNM1, DNM2, DPYSL2, DPYSL3, DYNC1LI1, EEF1A2, EEF2, EIF4G1, EIF5, EPN2, ERP29, EZR, FABP5, FAT1, FBLN1, FH, FIS1, FKBP4, FUCA1, FUS, GAA, GALK1, GAPDH, GLG1, GNS, GSR, GSTP1, HDAC2, HNRNPH1, HNRNPL, HPRT1, HSPA4, HSPG2, HYOU1, IGF2R, ILF3, IQGAP1, KARS1, KCTD12, KPNB1, LCP1, MCM5, MIF, NACA, NAMPT, NAP1L1, NDRG1, NES, NME1, NUCB1, OAT, PABPC1, PAFAH1B1, PGP, PICALM, PKM, PLEC, PMEL, POSTN, PRDX2, PSMA2, PSMA5, PSMD1, PSMD2, PSMD3, PTPN11, RAB1A, RAB1B, RAB7A, RANGAP1, RCN1, RHOA, RPL23, RPL26, RPL27, RPL28, RPS12, RPS13, RPS3A, RPS6, RPS7, RTN3, RTN4, SDC4, SERPINF1, SHMT2, SLC25A5, SOD1, SOD3, SORT1, SPTBN4, STRN3, STX12, STX7, SUGT1, TAGLN2, TALDO1, TBCA, TPI1, TPM3, TUBA4A, TUFM, TWF2, UBE2V1, VCL, VDAC1, VPS26A, VPS35, VPS4A, WDR77, XPNPEP1

Column: 41598_2024_51427_MOESM2_ESM.xlsx-16_shMfn1_TMZ_Jensen_Enrichr-Unnamed_37
Caption: DMSO and shMfn1 TMZ cells, respectively, detected in three replicates per condition (Supplementary Dataset **S1**)  Supplementary Dataset S1
Genes (141): ACO1, ACOT7, AHCY, AKR1A1, ALB, ANXA2, ANXA5, AP1B1, AP2B1, APLP2, ARL3, ATP5MF, ATP5PO, ATP6V0D1, ATP6V1D, BLVRA, CALR, CALU, CANX, CD9, CDC42, CDK2, CIAPIN1, CMPK1, CNN3, CNPY2, COL1A1, COL5A1, COPA, COPB1, COPB2, CP, CS, CTNNB1, CXCL10, DKK3, DLD, DNM2, DPYSL3, DYNC1LI1, DYNLL2, EEF1A1, EIF3B, EIF3F, EIF3L, EIF5, EIF6, EOGT, EPN2, ERP29, EWSR1, FBXO2, GALNS, GLG1, GLOD4, GNAS, GNB1, GRB2, GRN, HADHB, HNRNPC, HNRNPF, HSPA2, HSPA8, HSPE1, HSPG2, IDH2, IGFBP4, IGSF8, IQGAP1, KARS1, KCTD12, KRT7, KTN1, LCP1, MAPK9, MCAM, MCM3, MET, MYH9, NAA15, NDRG1, NES, NME1, PAFAH1B1, PDIA4, PGAM1, PIN1, PLBD2, PMEL, PPIA, PPP5C, PRDX5, PSAT1, PSMA2, PSMA6, PSMD1, PSMD2, PSMD3, RAB10, RAB1B, RAB5C, RAD23B, RANGAP1, RAP2B, RBM8A, RCC2, RENBP, RPL26, RPL27, RPL38, RPS12, RPS6, RPS8, RTN3, SDC4, SF3B4, SHMT1, SKP1, SLC25A4, SLC25A5, SNRPA, SOD1, SOD2, SRI, STX7, TALDO1, TCP1, TLN1, TUBA4A, TUFM, TWF1, TYRP1, UCHL3, UCHL5, VCL, VCP, VDAC1, VPS28, VPS35, YWHAZ

Column: 41598_2024_51427_MOESM2_ESM.xlsx-16_shMfn1_TMZ_Jensen_Enrichr-Unnamed_38
Caption: DMSO and shMfn1 TMZ cells, respectively, detected in three replicates per condition (Supplementary Dataset **S1**)  Supplementary Dataset S1
Genes (139): ABHD14B, ACLY, ACOT7, ACTN1, ACTN4, ADH7, AHCY, ALB, ANXA5, AP2B1, ARPC2, ARSB, ATP1B3, ATP5MF, ATP6AP1, ATP6V0D1, ATP6V1A, CALR, CANX, CCT3, CDK2, CMPK1, CNN3, COPA, COPB1, COPB2, COPS4, COPZ1, CP, CPE, CS, CST3, CYCS, DCTN1, DDX17, DDX6, DLD, DNAJB11, DNM1, DNM2, DPYSL3, DYNC1LI1, EEF1A1, EHD3, EIF3C, EIF3L, EIF6, ENG, EPN2, EWSR1, EZR, FLII, GALC, GALNS, GAPDH, GLG1, GPD1, GSR, H4C1, HDAC2, HNRNPA2B1, HSP90B1, HSPD1, HSPG2, ILF2, IMPDH2, IQGAP1, KLC1, LAMB1, LCP1, LDHA, MAD2L1, MAP1B, MARCKS, MCM2, MCM6, MET, MTAP, MYH9, MYL6, NAMPT, NRAS, NUCLEOLIN, P4HB, PCNA, PFN1, PGAM1, PGD, PGP, PLAA, PLIN3, PMEL, PPIB, PPID, PPP1CA, PPP5C, PPT1, PRDX5, PRKAR1A, PROCR, PSMA3, PSMD14, PSMD3, PSME3, RAB5C, RAB7A, RAP2B, RHOA, RPL23, RPL26, RPL27, RPL28, RTN4, SERPINB6, SHMT2, SLC25A4, SLC25A5, SNRPA, SNX3, SOD1, SPARCL1, SRI, STRN3, STUB1, STX7, SUGT1, TAGLN2, TALDO1, TCEA1, TLN1, TWF2, TYRP1, VDAC1, VPS26A, VPS26B, VPS28, VPS35, XRCC5, YWHAZ

Column: 41598_2024_51427_MOESM2_ESM.xlsx-16_shMfn1_TMZ_Jensen_Enrichr-Unnamed_39
Caption: DMSO and shMfn1 TMZ cells, respectively, detected in three replicates per condition (Supplementary Dataset **S1**)  Supplementary Dataset S1
Genes (139): AAK1, ACOT7, ACTN4, ALB, ALDOA, ATP1A1, ATP5PO, ATP6V0D1, ATP6V1A, ATP6V1B2, ATP6V1C1, BAX, BCL2L13, BIN1, BLVRA, CALD1, CALR, CANT1, CANX, CCT2, CD109, CD44, CD9, CDC42, CNN2, CNN3, COPB1, COPB2, COPS7A, CP, CPE, CTNNB1, CTPS1, CTTN, CYCS, DCT, DCTN2, DDX39A, DLD, DNAJA1, DNM2, EEF1A1, EEF1A2, EEF1D, EEF1G, EIF3A, EIF3E, EIF5, ENG, EOGT, ERP29, EWSR1, EZR, FBLN5, FBXO2, FN1, FUBP1, GALC, GAPDH, GLG1, GLO1, GNAI2, GPNMB, HADHB, HNRNPL, HPRT1, HSP90B1, HSPA4, HSPG2, HSPH1, IGF2R, IQGAP1, KCTD12, KRT7, LAP3, MAN2A1, MCM2, MET, MIF, MTAP, NAPA, NCALD, NCSTN, NDRG1, NME1, NSFL1C, NUCLEOLIN, PCNA, PDXK, PFKL, PFN1, PGD, PIN1, PMEL, PPIB, PPIC, PPIH, PPP1CA, PPT1, PRPS2, PSMA2, PSMC5, PSMD1, PSMD3, PSME1, PURA, RAB10, RAB5C, RBM8A, RHOA, RPL23, RPL26, RPL28, RPL38, RPS3A, RPS5, RTN4, SDC4, SDCBP, SERPINB6, SERPINF1, SF3B2, SHMT1, SLC25A4, SOD1, SOD2, SORD, SORT1, SRRM1, TAGLN2, TCN2, TF, TM4SF1, TTLL12, TUBA4A, TWF2, TXNDC9, TYRP1, VDAC1

Column: 41598_2024_51427_MOESM2_ESM.xlsx-16_shMfn1_TMZ_Jensen_Enrichr-Unnamed_40
Caption: DMSO and shMfn1 TMZ cells, respectively, detected in three replicates per condition (Supplementary Dataset **S1**)  Supplementary Dataset S1
Genes (133): ABI1, ACLY, ACTN4, AGRN, ALB, AP1M1, ATP5MF, ATP6V1A, ATP6V1B2, BIN1, BROX, BTD, CAPRIN1, CCL5, CD44, CD9, CDC42, CMPK1, CNN2, CNN3, COPA, COPB1, COPG2, CORO1B, CPE, CTNNB1, CUL1, CXCL10, CYB5R3, CYCS, DCTN2, DDX17, DDX39B, DDX5, DLD, DNM2, DYNC1I2, DYNC1LI1, EEF1A1, EEF1D, EHD1, EIF3I, EIF3L, EOGT, EPN2, ERP29, EZR, FKBP4, FLII, FLNA, FUBP1, GALNS, GAPDH, GART, GLG1, GNAI2, GRB2, HSP90B1, HSPG2, IGF2R, IQGAP1, KLC1, LAP3, LCP1, LIF, MAGOH, MAN2B2, MAP1B, MCAM, MIF, MLANA, MTPN, NCALD, NCSTN, NME1, NUCLEOLIN, PCOLCE, PFKM, PGD, PMEL, PPIA, PPIH, PPP5C, PPT1, PRDX1, PRDX2, PRDX5, PSMA4, PSMB6, PSME1, PSME3, RAB11B, RANGAP1, RCC2, RCN1, RHOA, RNASE4, RPL10, RPL23, RPL26, RPL28, RPS23, RPS6, RPS9, RTN4, SDC4, SERPINF1, SHMT1, SLC3A2, SMPDL3A, SND1, SNRPA, SNRPE, SNX1, SNX3, SOD1, SOD3, SPTBN4, SRRT, SYNGR1, TCN2, TF, THOP1, TLN1, TLN2, TPT1, TRNT1, TWF1, TWF2, VCL, VDAC1, VPS35, WBP2

Column: 41598_2024_51427_MOESM2_ESM.xlsx-16_shMfn1_TMZ_Jensen_Enrichr-Unnamed_41
Caption: DMSO and shMfn1 TMZ cells, respectively, detected in three replicates per condition (Supplementary Dataset **S1**)  Supplementary Dataset S1
Genes (136): ACOT7, AK3, ALB, AP2S1, APEX1, APOD, APOE, ARL3, ATP6V0D1, BAX, CALD1, CALU, CANX, CAPG, CD44, CDC42, CDK2, COPA, COPG1, COPG2, COPS5, COPS7A, CORO1C, CPE, CST3, CTTN, CYCS, DAG1, DCT, DCTN1, DDB1, DNM2, EEF1A1, EIF3I, EIF4G1, EIF5, EIF6, ENG, ERP29, EZR, FAT1, FBLN5, FH, FKBP9, FN1, GALC, GAPDH, GLB1, GLG1, GNB2, GPD1L, HADHB, HDAC2, HDHD2, HGS, HMOX1, HNRNPD, HSP90B1, HSPG2, HYOU1, IQGAP1, ITPA, KLC1, LDHB, LIMA1, LMAN2, MAN2B2, MAP1B, MAPK1, MAPRE1, MATN2, MFGE8, MIF, MYH9, NES, NME1, PAFAH1B2, PDIA6, PFN1, PGD, PKM, PLAA, PLEC, PMEL, PPA1, PRDX1, PRDX3, PRDX4, PROCR, PSAT1, PSMA3, PSMA4, PSMC6, PSME3, PUF60, RAB5C, RAB7A, RANGAP1, RAP2B, RBM8A, RNASE4, RPL10, RPL12, RPL28, RPL38, RPS23, RPS7, RPSA, RTN4, SDCBP, SERPINF1, SF3B3, SLC25A5, SNRPA1, SNX1, SNX2, SNX3, SPP1, STRN3, STX12, STX7, SYNGR1, TAGLN2, TALDO1, TF, TLN1, TLN2, TM4SF1, TWF1, TXNDC5, UCHL3, VDAC1, VPS26A, VPS28, VPS4A, WDR77

Column: 41598_2024_51427_MOESM2_ESM.xlsx-16_shMfn1_TMZ_Jensen_Enrichr-Unnamed_42
Caption: DMSO and shMfn1 TMZ cells, respectively, detected in three replicates per condition (Supplementary Dataset **S1**)  Supplementary Dataset S1
Genes (132): ACTN4, AGT, ALB, AP1M1, AP2S1, APEX1, APOD, APOE, ARL3, ATP1A1, ATP6V0D1, ATXN10, BCL2L13, CALR, CAPZA2, CD109, CD44, CDC42, CDK2, CKAP5, CMPK1, CNN3, COPE, COPG1, COPS4, CORO1B, CRK, CTNNB1, CTSA, CTTN, CUL4B, CYB5R3, CYCS, DCTN2, DCTN3, DHX9, DLD, DNM2, DPP7, EEF1A2, EHD4, EIF2S1, EIF3G, EIF3H, ENG, EZR, FKBP4, FLII, GAPDH, GLB1, GNB2, HDHD2, HGS, HMOX1, HNRNPC, HNRNPH1, HSP90B1, HSPD1, HSPG2, IQGAP1, KARS1, KPNB1, KRT7, LDHB, MAP1B, MAPRE1, MCM2, MET, MGAT5, MTPN, MYL6, NPC2, OAT, PAFAH1B1, PFN1, PKM, PLBD2, PMEL, PPIA, PPIB, PPID, PPIH, PPT1, PRDX1, PRDX5, PROCR, PSAP, PSAT1, PSMA1, PSMA6, PSMB3, PSMD1, PSME1, PSME2, RAB1B, RAB5C, RAP2B, RBM8A, RNASE4, RPL11, RPL12, RPL23, RPL26, RPL27, RPS3, RPS8, SDC4, SDCBP, SERPINB6, SFN, SHMT2, SLC25A5, SND1, SNF8, SNRPE, SNX2, SNX3, SOD1, SRRM1, STIP1, TAGLN2, TCP1, THBS1, TLN1, TWF2, UAP1L1, VCL, VDAC1, VPS26A, VPS26B, WBP2, ZYX

Column: 41598_2024_51427_MOESM2_ESM.xlsx-16_shMfn1_TMZ_Jensen_Enrichr-Unnamed_43
Caption: DMSO and shMfn1 TMZ cells, respectively, detected in three replicates per condition (Supplementary Dataset **S1**)  Supplementary Dataset S1
Genes (123): ALB, ALDOA, AP2B1, AP2S1, APOE, ATP6V0D1, ATP6V1A, ATP6V1H, BAX, CALD1, CALR, CAPRIN1, CD44, CD9, CDC37, CNN2, COL1A1, COPB1, COPS5, COPZ1, CORO1C, CST3, CTNNB1, CTSA, CYB5R3, CYCS, DCT, DCTN1, DCTN3, DYNC1LI1, EEF1A2, EIF3A, EIF3B, EIF3H, EML2, ENG, EWSR1, EZR, FKBP4, GAPDH, GLB1, GNB1, GRN, GSPT1, GSTP1, HDHD2, HGS, HMOX1, HPRT1, HSP90B1, HSPA8, HSPA9, HSPG2, IGF2R, ILF2, IQGAP1, KARS1, LDHA, LDHB, MAN2A1, MAN2B1, MAP4, MAPK1, MCM3, MFGE8, MIF, MLANA, NCSTN, NDRG1, NEU1, NUCLEOLIN, OXCT1, PABPC1, PAFAH1B1, PICALM, PKM, PLIN3, PPA1, PPIB, PPP2CA, PPT1, PRDX2, PRKAR1A, PSMC3, PSME1, PUF60, RAB5C, RAB7A, RAP1B, RPL11, RPL23, RPL26, RPL36A, RPS27A, SDC4, SDCBP, SERPINB6, SERPINF1, SERPINH1, SFN, SHMT1, SHMT2, SLC25A5, SND1, SNRPA, SNX3, SRSF1, ST3GAL6, SYNGR1, TAGLN2, TKT, TLN1, TPP2, TUFM, TWF1, UBE2V2, VAPA, VCL, VDAC1, VPS26A, VPS28, VPS35, WDR77

Column: 41598_2024_51427_MOESM2_ESM.xlsx-16_shMfn1_TMZ_Jensen_Enrichr-Unnamed_44
Caption: DMSO and shMfn1 TMZ cells, respectively, detected in three replicates per condition (Supplementary Dataset **S1**)  Supplementary Dataset S1
Genes (118): ACO2, ACTN4, AGA, AHNAK, AK2, AK3, ALDOC, APEX1, APOE, ARL3, ATP6V0D1, ATP6V1B2, ATP6V1H, ATXN10, BAG6, BAX, BIN1, CANX, CCT8, CD44, CDC42, COPB1, COPE, CORO1B, CTTN, CUL1, CXCL10, CYCS, DDX39A, DKK3, DLD, DNM2, DPP7, DYNC1I2, EEF1A1, ENG, ESD, ETF1, EZR, FASN, FKBP3, FKBP4, FLII, FLNA, GAPDH, GBP2, GLB1, GNAS, GNB1, GOT1, GSTP1, HMOX1, HNRNPD, HPRT1, HSPA1A, HSPA8, HSPA9, HSPG2, HSPH1, IDI1, ILF3, IQGAP1, KLC1, LAP3, LCP1, LDHA, LDHB, LMAN2, MAP1B, MAP4, MCM3, MET, MLANA, MYH10, MYH9, MYL6, NAPA, NUCB1, NUCLEOLIN, PAFAH1B1, PPP2CA, PPT1, PPT2, PRDX1, PRELP, PSMA2, PSMB3, PSMC1, PURA, PURB, RAB11B, RAB7A, RNASE4, RPL26, RPL28, RPL36A, RPS27A, RPS27L, RPS5, SDCBP, SLC25A4, SLC25A5, SND1, SNRPA, SNX1, SNX3, STRAP, SYNGR1, TLN1, TPP1, TWF1, UBAP2L, VCL, VDAC1, VIM, VPS26A, VPS26B, YKT6

Column: 41598_2024_51427_MOESM2_ESM.xlsx-16_shMfn1_TMZ_Jensen_Enrichr-Unnamed_45
Caption: DMSO and shMfn1 TMZ cells, respectively, detected in three replicates per condition (Supplementary Dataset **S1**)  Supplementary Dataset S1
Genes (109): AGRN, AK3, ALB, ANP32B, ATP6V0D1, ATP6V1B2, ATP6V1D, ATP6V1H, BAG6, BLMH, CAPG, CCT7, CD44, CD9, CDK2, CIAPIN1, COPS7A, CORO1C, CPE, CST3, CSTB, CYB5R3, CYCS, DDX39B, DLD, DYNC1LI1, EEF1A1, EHD1, EIF3A, EIF3E, EML2, ERP29, EWSR1, EZR, FASN, FIS1, FLNA, FN1, FUCA1, GAPDH, GART, GLG1, GNB1, GPD1, HDHD2, HMOX1, HSPA4, HSPG2, KPNB1, LAP3, LDHA, LDLR, LMAN2, LTA4H, MAN2A1, MAN2B1, MAP1B, MAT2B, MCM2, MCM4, MET, MTAP, MYH10, MYL6, NAPA, NCSTN, NDRG1, P4HB, PFN1, PICALM, PPA1, PPIB, PPT2, PRDX4, PSAP, PSMC4, PURA, PURB, RAB7A, RPL26, RPL28, RPS15A, RPS2, RPS27L, RPS6, RTN4, SERPINH1, SHMT2, SLC3A2, SND1, SNRPD3, SNRPE, SNX1, SPTBN1, SRRM1, SSBP1, ST3GAL1, SYNGR1, TKT, TTLL12, TWF2, TXN, UGP2, USP14, VDAC1, VPS26A, VPS4A, WDR77, YKT6

Column: 41598_2024_51427_MOESM2_ESM.xlsx-16_shMfn1_TMZ_Jensen_Enrichr-Unnamed_46
Caption: DMSO and shMfn1 TMZ cells, respectively, detected in three replicates per condition (Supplementary Dataset **S1**)  Supplementary Dataset S1
Genes (114): ABI1, ACLY, AGRN, ALB, ALDOC, ANP32B, AP2S1, APOE, ARSB, ATP1A1, ATP5PO, ATP6V0D1, ATP6V1A, ATP6V1E1, ATXN2L, BTD, CADM1, CANX, CD44, CD9, CKB, CNN3, COPB2, CTNNB1, CYB5A, CYB5R3, DCPS, DHX9, DYNC1I2, DYNC1LI1, EEF1D, EEF1E1, EEF2, ENG, ESD, EZR, FH, FKBP4, GAPDH, GGH, GLG1, GNS, GRB2, HMOX1, HSPA8, HSPG2, HSPH1, IDI1, IQGAP1, LAP3, LDLR, LMAN2, LPP, MAN2A1, MAPK1, MAPK3, MCAM, MCM3, MCM6, MTAP, MTHFD1, MYL6, NCALD, NIT2, PABPC1, PCBP1, PFN1, PPIA, PPIB, PPID, PPIH, PPT1, PPT2, PRDX4, PRDX5, PRELP, PSME3, PURA, RAB10, RAB7A, RBBP4, RPL13, RPL28, RPS15A, RPS3, RPSA, RTN3, S100A11, SDCBP, SERPINH1, SFN, SHMT1, SLC25A4, SLC25A5, SND1, SNRPA, SNX1, SNX2, SNX5, SRI, SYNGR1, TAGLN2, TBCA, TCEA1, TCP1, THBS1, TLN1, TYRP1, VCL, VDAC1, VPS26A, VPS28, WDR77, YKT6

Column: 41598_2024_51427_MOESM2_ESM.xlsx-16_shMfn1_TMZ_Jensen_Enrichr-Unnamed_47
Caption: DMSO and shMfn1 TMZ cells, respectively, detected in three replicates per condition (Supplementary Dataset **S1**)  Supplementary Dataset S1
Genes (111): ADH5, AGRN, ALDOA, AP1M1, APOD, ATP1A1, ATP6V1C1, B2M, CADM1, CALR, CANX, CCL5, CD109, CD44, CDC42, CDK2, COL1A1, COPA, CORO1B, CORO1C, CTNNA1, CTNNB1, DHX9, DLD, DPP7, EHD3, EIF3C, EWSR1, EZR, FLII, FLNA, FLNB, GALM, GANAB, GAPDH, GNAI2, GNAS, GOT1, GOT2, GRN, HMOX1, HPRT1, HSP90B1, HSPA4, HSPD1, ILF3, IQGAP1, ITPA, KPNB1, LCP1, LDHA, LXN, MAP4, MAPRE1, MCM5, MET, MTAP, MTHFD1, MYH10, MYL6, NAPA, NCSTN, NDRG1, NIF3L1, NUCB1, NUCLEOLIN, PABPC1L, PCBP2, PFKM, PGK1, PGP, PKLR, PLBD2, PRDX1, PRDX6, PSAP, PSMC1, PSMD12, PSME1, RAB1A, RAB7A, RAP1B, RBBP4, RPL13, RPL15, RPL28, RPS23, RPS3, RPS3A, S100A10, SHMT1, SLC25A4, SLC25A5, SNCA, SND1, SNX1, SNX2, SNX3, SNX5, SNX6, SORT1, SRRM1, STX12, SYNGR1, TPP1, USP14, VCL, VDAC1, VPS26A, VPS28, WDR77

Column: 41598_2024_51427_MOESM2_ESM.xlsx-16_shMfn1_TMZ_Jensen_Enrichr-Unnamed_48
Caption: DMSO and shMfn1 TMZ cells, respectively, detected in three replicates per condition (Supplementary Dataset **S1**)  Supplementary Dataset S1
Genes (116): AGA, AP1M1, APOD, APOE, ATP6V1A, ATXN10, BIN1, BLVRA, BUB3, CALD1, CALR, CCT5, CCT6A, CD44, CNN2, COPB1, COPB2, COPS7A, CORO1C, CP, CPE, CRK, CYB5A, DCTN2, DDX39A, DKK3, EIF2A, EIF3A, EIF3F, ENG, EOGT, ERAP1, EWSR1, FBLN5, FIS1, FKBP4, FUS, G3BP1, GALM, GAPDH, GART, GLO1, GOT2, GPC1, GPNMB, GSTM2, HDGF, HMOX1, HNRNPD, HSPA1A, HSPH1, IGFBP7, KPNB1, LAP3, LDHA, LGMN, MAN2B1, MAPK9, MDH1, MET, MTHFD1, NAA25, NAPA, NAPG, NDRG1, NRAS, NSFL1C, PAFAH1B1, PCNA, PFKP, PGK1, PLBD2, PLTP, PPA1, PPIA, PPP1R7, PPP2CA, PPT1, PRDX1, PRDX2, PRDX3, PSMC2, PSMD13, PSME1, PSME2, RDX, RPL13, RPL27, RPS2, RPS3, RTN3, RTN4, S100A10, SDC4, SERPINH1, SFN, SHMT2, SLC25A5, SNCA, SNRPA, SNX5, SORT1, SPARCL1, ST3GAL6, STX12, SYNGR1, TF, THBS1, THOP1, TRAPPC3, UBE2V1, UCHL5, VCL, VCP, VPS26B, XRCC5

Column: 41598_2024_51427_MOESM2_ESM.xlsx-16_shMfn1_TMZ_Jensen_Enrichr-Unnamed_49
Caption: DMSO and shMfn1 TMZ cells, respectively, detected in three replicates per condition (Supplementary Dataset **S1**)  Supplementary Dataset S1
Genes (104): AAK1, AEBP1, AK2, ANP32B, AP1M1, APOD, APOE, ARPC5, ATP1A1, ATP6V0D1, ATXN10, BCL2L13, CAND1, CCT4, CD44, CKM, CMPK1, CNN3, COPG1, CST3, CTNNA1, CYB5R3, CYCS, DCTN3, DDX39B, DDX6, DPP7, DYNC1LI1, EHD4, EIF3C, EIF4G1, ENG, EPHX1, FLNA, GAPDH, GLG1, GSTM1, H3-3A, HGS, HMOX1, HSPA4, HSPA8, HSPA9, HSPD1, IDI1, IGF2R, IGSF8, IQGAP1, LAP3, LGMN, MAN2A1, MAP4, MAPK9, MCM6, MDH2, MLANA, MSN, MTPN, MYH10, MYL6, NAPG, NEU1, NMT1, PAFAH1B1, PCBP1, PLTP, PMEL, PPID, PSMB4, PSME1, PSME2, PSME3, RAB1A, RBMXL1, RCC2, RPL15, RPL18, RPL28, RPS2, RPS25, S100A11, SDCBP, SHMT1, SHMT2, SKP1, SLC25A4, SNCA, SNX1, SNX2, SNX3, SNX5, SOD1, SORT1, SPARCL1, ST3GAL1, STIP1, TCP1, TLN1, TYRP1, VCL, VCP, VDAC1, XRCC5, YKT6

Column: 41598_2024_51427_MOESM2_ESM.xlsx-16_shMfn1_TMZ_Jensen_Enrichr-Unnamed_50
Caption: DMSO and shMfn1 TMZ cells, respectively, detected in three replicates per condition (Supplementary Dataset **S1**)  Supplementary Dataset S1
Genes (93): AKR1B10, ALDOA, ALDOC, AP2B1, ARCN1, ATP6V0D1, BAG6, BUB3, CALR, CBX3, CD44, CMPK1, COPA, CPE, CXCL10, DCPS, DDX39B, DPP7, EIF3A, ENG, ERAP1, ESD, FBXO2, FIS1, FKBP3, FLII, FLNB, GOT1, H4C1, HMOX1, HSPA1L, HSPA4, HSPA8, IDH1, IGF2R, ITPA, L1CAM, LDHA, LDHB, LTA4H, MAP1B, MAP4, MAPK1, MAPRE1, MASP1, MAT2A, MCAM, MET, MLANA, MRI1, MTAP, MYH10, NCSTN, NDRG1, OTUB1, PDLIM5, PGK2, PMEL, PRDX1, PRDX2, PRDX4, PRDX5, PRKAR1A, PSMD12, PSME1, PSME2, RAP2B, RPL12, RPL15, RPL27, RPS2, RPS21, RPS27A, SDCBP, SLC3A2, SNF8, SNRPA, SNX3, SPARCL1, SPTBN1, SPTBN4, SSBP1, ST3GAL6, SYNGR1, THBS1, TWF2, TXNDC5, VAT1, VCP, VIM, VPS26A, VPS28, WASF2

Column: 41598_2024_51427_MOESM2_ESM.xlsx-16_shMfn1_TMZ_Jensen_Enrichr-Unnamed_51
Caption: DMSO and shMfn1 TMZ cells, respectively, detected in three replicates per condition (Supplementary Dataset **S1**)  Supplementary Dataset S1
Genes (94): AK3, AP1B1, AP2B1, ARCN1, ARL3, BIN1, CALD1, CCL5, CCT4, CD44, COPA, COPB1, COPS7A, CP, CRIP2, CYB5R3, DLD, EIF3B, ENG, EPHX1, EWSR1, EZR, FASN, FIS1, FN1, FUS, GALK1, GAPDH, GLO1, HGS, HNRNPA1, HNRNPK, HPRT1, IDH1, IGFBP7, KTN1, LAP3, LDHA, LDHB, LDLR, MAP4, MAPK1, MDH2, MGAT5, MTHFD1, MYH10, NAPG, NCALD, NCSTN, NES, NEU1, NIT2, NPM1, NUCLEOLIN, PA2G4, PCBP1, PPIH, PRDX1, PRDX5, PSME1, PSME2, PURA, QDPR, RAB5C, RBBP4, RBM8A, RCC2, RDX, RPL18, RPL26, RPL27, RPL35A, RPS2, S100A10, S100A11, SDCBP, SET, SFN, SLC25A5, SLC3A2, SNCA, SNRPA, SNX1, SNX2, SNX6, SPP1, ST3GAL1, TCN2, THBS1, TKT, TXN, VCP, VDAC1, XRCC5

Column: 41598_2024_51427_MOESM2_ESM.xlsx-16_shMfn1_TMZ_Jensen_Enrichr-Unnamed_52
Caption: DMSO and shMfn1 TMZ cells, respectively, detected in three replicates per condition (Supplementary Dataset **S1**)  Supplementary Dataset S1
Genes (90): ACTN4, ALB, ANP32A, APOE, ARCN1, ARL3, ATP6V1A, BIN1, BMP1, CADM1, CANT1, CBX1, CBX3, CD44, CDC42, CKM, COPA, CTSA, DPP7, EIF2S1, EIF3D, EIF4E, ESD, FKBP1A, FKBP3, FUCA1, GPC1, HMOX1, HPRT1, HSP90B1, HSPA4, HSPA8, HSPD1, IDH2, IDI1, IGF2R, IQGAP1, ITGB1, KCTD12, L1CAM, LAP3, LDHA, LIF, MAN2B2, MAPK3, MAPRE1, NAA25, NCSTN, NDRG1, NES, OXCT1, PAFAH1B1, PDLIM5, PFN1, PLIN3, PPIB, PPP5C, PRDX1, PRDX5, PSAP, PSMB1, PSME1, PSME3, PTGES3, RAB10, RAB11B, RAB7A, RPL18, RPL26, RPL27, RPL28, RPL35A, RPS26, S100A10, S100A11, SERPINH1, SH3BGRL, SHMT2, SLC25A4, SNX1, SNX2, SNX5, SORT1, SPTBN1, SYNGR1, TKT, TXN, TYRP1, VPS26A, VPS4A

Column: 41598_2024_51427_MOESM2_ESM.xlsx-16_shMfn1_TMZ_Jensen_Enrichr-Unnamed_53
Caption: DMSO and shMfn1 TMZ cells, respectively, detected in three replicates per condition (Supplementary Dataset **S1**)  Supplementary Dataset S1
Genes (93): ACAT2, AK2, ARPC2, ATP5PO, ATP6V0D1, ATP6V1C1, CALD1, CDK2, CLIC4, CNN3, COL5A1, CS, CXCL10, DHX9, DNAJA1, DPP7, EEF2, EHD1, EIF3A, EIF4B, EML2, ENG, EZR, GAPDH, GGH, GLG1, GNB2, GSTM2, H3-3A, HMOX1, HPRT1, HSPA8, HSPH1, IDH1, IDH2, IGF2R, KTN1, LDLR, LIMA1, LMAN2, MAN2A1, MAP1B, MAPK1, MARCKSL1, MCAM, MCM2, MSN, MVP, MYH10, NEU1, OLA1, PAFAH1B1, PKLR, PLTP, PMM2, PPIA, PRDX3, PRDX4, PRDX6, PSMD12, PSME3, RAB10, RAB1B, RBBP7, RCC2, RPL10, RPL26, RPL28, RPS25, RPS26, RPS27A, RPS3, RSU1, RTN4, SET, SFN, SNRPE, SNX1, SNX2, SNX5, SOD2, SORT1, SPARCL1, SPP1, SPTBN1, STX12, SYNGR1, THOP1, TKT, TXN, TYRP1, VAPA, VPS26B

Column: 41598_2024_51427_MOESM2_ESM.xlsx-16_shMfn1_TMZ_Jensen_Enrichr-Unnamed_54
Caption: DMSO and shMfn1 TMZ cells, respectively, detected in three replicates per condition (Supplementary Dataset **S1**)  Supplementary Dataset S1
Genes (90): AK3, AP2B1, APOE, ARPC3, ATP1A1, BAG6, CADM1, CASP8, CBX1, CDC42, COL1A1, COPB1, CPE, CXCL10, CYB5R3, DYNC1H1, DYNC1LI1, EIF4G1, EPHX1, FKBP1A, FLII, FUCA1, GAPDH, GMDS, GNAS, GNB1, GOT2, GPNMB, GSN, GSR, H3-3A, HMOX1, HNRNPA1, HSP90AB1, HSP90B1, HSPA4, HSPH1, IGF2R, KLC1, L1CAM, LDHB, LMAN2, MAN2A1, MAP1B, MCM2, MYH7B, NAP1L1, NCSTN, NEU1, NMT1, PLBD2, PLTP, PPIH, PRDX1, PRDX4, PSAP, PSMD13, PSMD14, PSME1, PSME2, PTGES3, QDPR, RAB10, RAB7A, RDX, RPL26, RPL28, RPS20, RPS25, RPS28, RSU1, RTN3, SDC4, SELENBP1, SFN, SHMT2, SLC25A5, SNCA, SNRPA, SNX6, SOD1, SPTBN1, ST3GAL6, STRN3, TF, TWF2, VAT1, VPS26A, VPS28, VPS4A

Column: 41598_2024_51427_MOESM2_ESM.xlsx-16_shMfn1_TMZ_Jensen_Enrichr-Unnamed_55
Caption: DMSO and shMfn1 TMZ cells, respectively, detected in three replicates per condition (Supplementary Dataset **S1**)  Supplementary Dataset S1
Genes (91): ABCF1, AKR1B1, ALDOA, AP1M1, AP2S1, ARPC2, ASS1, ATP5PO, ATP6V1H, CALR, CAPRIN1, CD9, CDC42, COPA, COPS7A, CS, CTNNB1, CYB5R3, DCTN3, DHX9, DNAJA1, DYNC1H1, EEF2, EHD3, EIF3B, ERP44, FASN, FLII, FN1, GBP2, GOT1, GOT2, H3-3A, HSPA2, HSPA8, HSPA9, IDI1, IGSF8, L1CAM, LDLR, LTA4H, MANF, MAP4, MAPK1, MAPK3, MRI1, MYL6, NAPA, NEU1, NUCB1, OAT, PCBP1, PFKL, PGM2, PICALM, PLBD2, PPP1R7, PPT1, PRDX1, PRDX2, PRDX4, PRDX5, PSAP, PSME1, PSME2, PTPN11, RAB7A, RCC2, RPL12, RPL26, RPL27, RPL28, RPS27, RPS28, RRM2, RTN4, SFN, SMPDL3A, SNCA, SNF8, SNX5, SNX6, SOD1, SORBS1, SORT1, SRI, STIP1, TCN2, TSNAX, VPS26B, VPS28

Column: 41598_2024_51427_MOESM2_ESM.xlsx-16_shMfn1_TMZ_Jensen_Enrichr-Unnamed_56
Caption: DMSO and shMfn1 TMZ cells, respectively, detected in three replicates per condition (Supplementary Dataset **S1**)  Supplementary Dataset S1
Genes (88): AAK1, ALB, AP2S1, APEX1, APOD, APOE, ARL3, ARPC2, ARPC3, ATP1A1, ATP6V1C1, ATP6V1H, CADM1, CALD1, CALU, CBX1, CNN2, COPB1, COPG2, CTSA, CXCL1, CYB5A, CYCS, DDX39B, DDX6, DLD, EEF2, FBLN1, FIS1, FUS, GNB1, GRB2, H4C1, HNRNPA3, HNRNPL, HPRT1, HSP90B1, HSPA8, IDH2, L1CAM, LDHA, LDHB, LMAN2, LTA4H, LXN, MSN, MYH10, NAP1L1, NAPG, NES, NPLOC4, PA2G4, PAFAH1B2, PCNA, PDXK, PGLS, PLBD2, PLTP, PMEL, PPP1CA, PPP5C, PRDX1, PRDX6, PSAP, PSMD13, RAB10, RPL11, RPL27, RPL27A, RPL28, RPL35A, RPS27, S100A10, S100A11, SFN, SHMT1, SHMT2, SNF8, SNX2, SOD1, TF, THBS1, TPP1, TWF1, TWF2, TXN, VPS28, YKT6

Column: 41598_2024_51427_MOESM2_ESM.xlsx-16_shMfn1_TMZ_Jensen_Enrichr-Unnamed_57
Caption: DMSO and shMfn1 TMZ cells, respectively, detected in three replicates per condition (Supplementary Dataset **S1**)  Supplementary Dataset S1
Genes (91): AAK1, ABI1, AEBP1, ALB, APOE, ARSB, ASNS, ATP6V1D, ATP6V1H, BAX, CADM1, CANT1, CDK2, COPG1, COPG2, CORO7, CP, CUL4A, CYCS, EEF2, EHD4, ERP44, FASN, FIS1, FLII, FN1, FUBP1, GAPDH, GBP2, GSTM2, GSTP1, HMGB1, HNRNPK, HSPA2, HSPH1, IDH1, IGF2R, IQGAP1, ITPA, KARS1, KPNB1, L1CAM, LDLR, LGALS3BP, LIMA1, LXN, MAN2B1, MGAT5, MRI1, NCALD, NDRG1, NEU1, NPM1, NSFL1C, OAT, PMM2, PRDX1, PRDX2, PTS, RDX, RPL13, RPL26, RPL27A, RPL36A, RPS20, RTN4, S100A10, S100A11, SERPINH1, SHMT1, SHMT2, SNRPA, SNX6, SOD1, SPTAN1, SPTBN4, SSRP1, ST3GAL1, ST3GAL6, STIP1, TBCA, TBCD, TF, TPP1, TWF1, VAPA, VAT1, VPS26A, VPS28, XRCC5, YKT6

Column: 41598_2024_51427_MOESM2_ESM.xlsx-16_shMfn1_TMZ_Jensen_Enrichr-Unnamed_58
Caption: DMSO and shMfn1 TMZ cells, respectively, detected in three replicates per condition (Supplementary Dataset **S1**)  Supplementary Dataset S1
Genes (84): ACO1, AHCY, ALB, AP1M1, ARL3, ARSB, ATP6V1D, CALU, CAPRIN1, CCL5, CKB, CKM, COPE, COPG1, COPS7A, CORO1C, CYB5R3, DCTN2, DDX6, DNAJA1, DYNLRB1, ECM1, EIF2S1, EIF5, ELAVL1, FAT1, FBLN1, FBLN5, FIS1, FLII, FN1, FUS, GGH, GNAS, GOT2, GSTM2, HMOX1, HNRNPAB, HNRNPD, HSP90B1, HSPA1L, HSPA2, HSPD1, IGF2R, KLC1, LDLR, LXN, MAPK3, NASP, NDRG1, NPLOC4, P4HB, PCBP1, PDLIM5, PFKL, PGK1, PGM1, PPID, PPP5C, PPT1, PPT2, PRDX5, PRDX6, PRKAR1A, PSAP, PSMB4, RCC2, RDX, RPL28, RPS20, RPS21, RPS27A, RPS27L, SDC4, SHMT1, SHMT2, SNRPA, SNX5, SORT1, ST13, ST3GAL1, STIP1, TCEA1, TXN

Column: 41598_2024_51427_MOESM2_ESM.xlsx-16_shMfn1_TMZ_Jensen_Enrichr-Unnamed_59
Caption: DMSO and shMfn1 TMZ cells, respectively, detected in three replicates per condition (Supplementary Dataset **S1**)  Supplementary Dataset S1
Genes (87): AAK1, ACO2, AK2, APEX1, ARCN1, ARSB, ASS1, ATP6V1D, BAG6, BAX, C2, CADM1, CAPRIN1, CCT5, CD44, CDC42, COL1A1, COPE, COPS7A, CORO1B, CYCS, DDX5, EEF2, EHD1, EIF6, FASN, FAT1, FRRS1, GNAI2, GNAS, GNB1, GNB2, H3-3A, HNRNPD, HNRNPL, HSPA8, IQGAP1, KLC1, LAMB2, LDHA, LDLR, LGMN, MCAM, MDH2, MRI1, MSN, NES, NMT1, NPM1, NSFL1C, PCBP2, PGK1, PKLR, PLBD2, PPT1, PPT2, PRDX4, PRDX5, PRDX6, PSMB5, PSME3, RAN, RBM3, RDX, RPL18, RPS21, RPS23, RPS26, RSU1, SERPINH1, SHMT1, SHMT2, SNF8, SNRPA, SNX3, SNX5, SPTBN1, THBS1, TINAGL1, TRAPPC3, TXN, VAPA, VPS26A, VPS28, XRCC5, YKT6, YWHAG

Column: 41598_2024_51427_MOESM2_ESM.xlsx-16_shMfn1_TMZ_Jensen_Enrichr-Unnamed_60
Caption: DMSO and shMfn1 TMZ cells, respectively, detected in three replicates per condition (Supplementary Dataset **S1**)  Supplementary Dataset S1
Genes (81): AAK1, ACO1, AP1M1, ARPC2, ARPC5, ATP6AP1, ATP6V1C1, ATP6V1D, CADM1, CALR, CALU, CDC37, CDK2, CLTC, COPE, COPG2, CS, CTNNB1, CTSA, CXCL10, CYB5R3, DYNC1I2, EHD1, EHD3, FASN, FN1, GNAS, GNB1, GOT2, H4C1, HMOX1, HSP90AB1, HSPA4, HSPA8, HSPA9, HSPD1, IGF2R, IQGAP1, ITGB1, LDHB, LDLR, LPP, LTA4H, MAPK9, MCAM, NDRG1, NMT1, NUCB1, PA2G4, PGK1, PIN1, PLTP, PPM1F, PPP1CA, PPP5C, PRDX1, PRDX3, PRDX6, PSMB3, RBM8A, RDX, RPS23, RPS25, RPS28, RTN4, SDCBP, SERPINH1, SET, SHMT1, SHMT2, SNF8, SNX5, SORT1, SPP1, SSBP1, TWF2, TXN, TYRP1, UCHL1, VPS26A, VPS28

Column: 41598_2024_51427_MOESM2_ESM.xlsx-16_shMfn1_TMZ_Jensen_Enrichr-Unnamed_61
Caption: DMSO and shMfn1 TMZ cells, respectively, detected in three replicates per condition (Supplementary Dataset **S1**)  Supplementary Dataset S1
Genes (81): AAK1, ACAT2, ADH5, AP2B1, ARPC5, ASL, ATIC, ATP6V1C1, BAX, CADM1, CALD1, CALR, CD9, CLIC4, COL1A1, COL5A1, CORO1C, CST3, CSTB, CTNNB1, CTSA, CYB5A, DCXR, DHX9, GALK1, GANAB, GGH, GLB1, GLG1, GNS, GSR, HEXB, HMOX1, HNRNPD, HNRNPK, HSP90B1, HSPA4, HSPA8, HSPH1, IQGAP1, ITGB1, L1CAM, LAMC1, LIF, LXN, MAP1B, MAPK1, MAPK3, NDRG1, NES, PA2G4, PAICS, PFKL, PGK1, PICALM, PPP5C, PPT1, PPT2, PRDX1, PRDX5, PRDX6, RAB11B, RDX, RPS15A, RPS28, RTN4, S100A11, SDCBP, SERPINH1, SFN, SHMT1, SHMT2, SLC3A2, SNX5, TF, TWF1, TXNDC5, TXNRD1, UBE2N, VIM, VPS26A

Column: 41598_2024_51427_MOESM2_ESM.xlsx-16_shMfn1_TMZ_Jensen_Enrichr-Unnamed_62
Caption: DMSO and shMfn1 TMZ cells, respectively, detected in three replicates per condition (Supplementary Dataset **S1**)  Supplementary Dataset S1
Genes (79): ACAT2, ACO2, AIMP1, AP1M1, APOD, ARPC1A, ATP1A1, ATP6V1H, CASP8, CCT5, CIAPIN1, CLTC, CNN3, COL1A1, COPG1, COPG2, COPS2, COPS4, COPS7A, CORO7, CPE, CST3, CTPS1, CYB5R3, DDX1, EHD1, EHD3, EHD4, FASN, FDPS, FLII, FLNA, FN1, GLG1, GNAS, GNB2, GNS, GOT2, GSR, HMOX1, HNRNPC, HNRNPK, HSPA8, HSPD1, IDH1, IDH2, IDI1, IQGAP1, ITGB1, L1CAM, LDHA, LDHB, MDH1, MSN, NASP, PCBP1, PFKL, PRDX4, PRDX6, PSME1, QDPR, RPS27, RPS3, RPS4X, S100A10, SFN, SHMT1, SHMT2, SNX1, SNX5, SNX6, SOD3, SPP1, ST3GAL6, TPT1, TXNRD1, VIM, XRCC5, YWHAE

Column: 41598_2024_51427_MOESM2_ESM.xlsx-16_shMfn1_TMZ_Jensen_Enrichr-Unnamed_63
Caption: DMSO and shMfn1 TMZ cells, respectively, detected in three replicates per condition (Supplementary Dataset **S1**)  Supplementary Dataset S1
Genes (80): ADAMTS1, ADH5, AIFM1, ALB, AP1M1, APEX1, APOE, ARHGAP1, ARPC2, ASL, ATP6V1D, ATP6V1H, ATXN10, CALR, CAPRIN1, CDC42, CNN2, CNN3, COPE, COPS4, COPS5, COPS7A, CPE, DHX9, FARSB, GLG1, GNAS, GNS, GOT1, GPI, GSR, GSTM1, GSTM2, H3-3A, HEXA, HNRNPF, HSP90B1, HSPA1A, HSPA2, IGF2R, IQGAP1, ITGB1, L1CAM, LIF, MAN2A1, MDH2, MLANA, NES, NPLOC4, NPM1, PCBP2, PPP5C, PRDX5, PRDX6, PRKCSH, PSME2, RDX, RENBP, RPL12, RPL13, RPL27A, RPS26, RTN4, SERPINH1, SFN, SHMT1, SNCA, SNF8, SNX2, SOD2, SRI, SSBP1, SUGT1, SYNGR1, TCEA1, TCN2, TXNL1, UGP2, VPS26A, YWHAE

Column: 41598_2024_51427_MOESM2_ESM.xlsx-16_shMfn1_TMZ_Jensen_Enrichr-Unnamed_64
Caption: DMSO and shMfn1 TMZ cells, respectively, detected in three replicates per condition (Supplementary Dataset **S1**)  Supplementary Dataset S1
Genes (80): ACO2, ADH5, ALB, ALDH2, AP2S1, APEX1, APOD, APOE, ARCN1, ARF1, ARPC2, ATXN10, BAG6, C2, CAPRIN1, CDK2, CLIC4, CNN2, COL1A1, COPG1, CTSA, CTSZ, CXCL1, CYCS, EEF2, EIF5, EIF6, ESD, FUS, GLG1, GNB1, GOT2, GPC1, GPI, GSS, H3-3A, HMOX1, HNRNPA2B1, HNRNPK, HSPA8, HSPE1, IQGAP1, KLC1, L1CAM, LAMC1, LDHA, LIF, LMAN2, LMNA, LTA4H, MAD2L1, MAN2B1, MAN2B2, MAPK1, MYH10, NCSTN, NRP2, NUCB1, PCBP1, PICALM, PPP5C, PRDX1, PSMD13, PTPN11, SERPINB6, SNF8, SNX1, SNX5, SNX6, SOD2, SORT1, ST3GAL1, TBCD, TF, TIMP2, TYRP1, UGP2, VAT1, VDAC1, VPS26A

Column: 41598_2024_51427_MOESM2_ESM.xlsx-16_shMfn1_TMZ_Jensen_Enrichr-Unnamed_65
Caption: DMSO and shMfn1 TMZ cells, respectively, detected in three replicates per condition (Supplementary Dataset **S1**)  Supplementary Dataset S1
Genes (80): ABI1, ADH5, AIMP1, AKR1B1, ALB, AP2S1, ATP6V0D1, ATP6V1C1, C2, CALD1, CASP3, CLIC4, CNN3, COPE, COPS5, CS, CSAD, CTNNA1, CTNNB1, DCTN3, EEF2, EHD1, EHD3, EHD4, EIF2S1, ESD, FASN, FLNB, FN1, G3BP1, GDI1, GMDS, GNB1, GNB2, HARS2, HNRNPA2B1, HSP90AB1, HSPA4, HSPA8, HSPA9, HSPD1, IGF2R, IQGAP1, MAP4, MAPK1, NAGA, NCSTN, NIT2, NPLOC4, PA2G4, PFAS, PICALM, PRDX3, PRDX5, PRDX6, PSAP, PSMA3, PYGB, RDX, RPL15, RPS20, RPS3, S100A10, S100A11, SAE1, SCLY, SDCBP, SNF8, SNX2, SNX5, SOD2, SPP1, SRI, STUB1, SULF2, TIMP1, TRAPPC3, TXNRD1, VPS26B, YBX1
